Paper: PMC7802259
Gene lists read by software from the paper's tables and supplementary files (Rummagene). Names were converted to human gene symbols, whatever the organism studied; row order is not kept.

Column: 12985_2021_Article_1487.nxml--Citokyne
Caption: TNF-α (p = 0.0**2**)  Median values (pg/mL) of cytokines in each groupIL-17AINF-YTNF-αIL-10IL-6IL-4IL-2
Genes (5): IL10, IL17A, IL2, IL4, IL6
